Paper: PMC3024967
Gene lists read by software from the paper's tables and supplementary files (Rummagene). Names were converted to human gene symbols, whatever the organism studied; row order is not kept.

Column: pone.0014573.s004.xls-Sheet1-Unnamed_1
Caption: up-regulated and 250 down-regulated genes. A detailed gene list can be found in Supplementary **Table S2**  Lung adenocarcinoma signature genes. This signature includes 93 up-regulated and 250 down-regulated genes.(0.05 MB XLS)  Click here for additional data file
Genes (87): ABCC3, AGR2, AHNAK2, CCNB1, CD24, CDC20, CDH1, CDH3, CEACAM5, CLDN3, CLDN4, COL10A1, COL11A1, COL1A1, COL1A2, COL3A1, COL5A1, COL5A2, COMP, CP, CRABP2, CST1, CXCL13, CXCL14, DSG2, DSP, EEF1A2, ENO1, F2RL1, FHL2, GALNT7, GDF15, GOLM1, GPR87, GREM1, H2BC5, HMGB3, IGF2BP3, IGFBP3, JPT1, KCNN4, KDELR2, KDELR3, KRT19, KRT8, LAPTM4B, LGR4, MIF, MMP1, MMP11, MMP12, MMP13, MMP7, MMP9, NET1, NME1, NT5E, NUSAP1, PAICS, PCLAF, PDIA4, PDLIM4, PERP, PHLDA2, PLAU, PLOD2, PLPP2, PRDX4, RRM2, S100A2, SCG5, SOX4, SPINK1, SPP1, SRD5A1, SRPX2, STEAP1, SULF1, THBS2, TMPRSS4, TNC, TOP2A, TOX3, TPBG, TYMS, XAGE1B, ZWINT

Column: pone.0014573.s004.xls-Sheet1-Unnamed_6
Genes (247): ABCA3, ABCA8, ABCG1, ACADL, ACKR1, ADAMTS1, ADAMTS8, ADAMTSL3, ADARB1, ADGRL2, ADH1B, ADIRF, ADRB2, AGER, AGTR1, AKAP12, ALDH1A1, ALOX5, ALOX5AP, ANGPT1, ANOS1, AOC3, APOLD1, AQP1, AQP4, ARHGAP6, ATF3, BCHE, BMP2, BMP5, BTG2, C14orf132, C1orf115, C5AR1, C7, CA2, CA4, CACNA2D2, CALCRL, CAMK2N1, CAT, CAV1, CAV2, CAVIN1, CAVIN2, CCL14, CD36, CD52, CD69, CD93, CDH5, CDKN1C, CDO1, CES1, CFD, CLDN18, CLDN5, CLEC3B, CLIC3, CLIC5, CLU, COL13A1, COX7A1, CPB2, CRIM1, CX3CR1, CXCL12, CXCL2, CYP4B1, DCN, DLC1, DOCK4, DST, DUOX1, EDNRB, EFEMP1, EMCN, EMP1, EMP2, ENTREP1, EOGT, EPAS1, ERG, ETS2, FABP4, FAM107A, FBLN1, FBLN5, FCN3, FEZ1, FGFR2, FGFR4, FHL1, FLRT3, FMO2, FOS, FOSB, FOXF1, FRY, FXYD1, FXYD6, GADD45B, GATA2, GATA6, GHR, GIMAP6, GNG11, GPC3, GPM6A, GPM6B, GPX3, GRK5, H3-3B, HBA1, HBA2, HBB, HBEGF, HEG1, HEY1, HLA-E, HOXA5, HPGD, HSD17B6, HSPB8, HYAL1, ID1, ID4, IL33, IL6, IL7R, ITM2A, JAM2, JCAD, KCNK3, KLF2, KLF4, KLF6, KLF9, LAMP3, LDB2, LEPR, LIMCH1, LIMS2, LMCD1, LMO2, LPL, LRRC36, LRRN3, LTBP4, LYVE1, MAFF, MAOA, MARCO, MFAP4, MME, MRC1, MSR1, MT1M, MYH10, MYH11, MYL9, NDRG4, NEBL, NEDD4L, NR4A1, NR4A2, NRN1, OLR1, P2RY14, PALM2AKAP2, PALMD, PAPSS2, PCDH17, PCOLCE2, PDLIM2, PDZD2, PDZRN3, PECAM1, PGC, PIP5K1B, PLA2G1B, PLAGL1, PLPP3, PRF1, PRR29, PTCH1, PTGDS, PTGER4, PTN, PTPRB, QKI, RAMP2, RAMP3, RASIP1, RBP4, RCAN1, RECK, RGCC, SCGB1A1, SELE, SEMA3G, SEMA5A, SEMA6A, SFTPC, SFTPD, SLC1A1, SLC39A8, SLC6A4, SLCO2A1, SLIT2, SMAD6, SNX1, SOCS2, SORBS1, SOSTDC1, SPOCK2, SPTBN1, SRPX, STXBP6, SYNE3, TAL1, TBX2, TCF21, TEK, TGFBR3, THBD, TIE1, TIMP3, TMEM100, TMEM204, TMEM47, TMT1A, TNNC1, TNS1, TNXB, TPPP3, TSPAN7, UPK3B, VEGFD, VIPR1, VSIG4, VWF, WIF1, ZBED2, ZBTB16, ZEB2, ZFP36
